Paper: PMC12864308
Gene lists read by software from the paper's tables and supplementary files (Rummagene). Names were converted to human gene symbols, whatever the organism studied; row order is not kept.

Column: 11033_2026_Article_11478.nxml-Table_1-Protein
Genes (11): HCAR2 GAPDH IKBKB PRKDC NLRP3 JAK1 GSDME KEAP1 NEK7 IRAK4 GSDMD
